Paper: PMC9676899
Source: Rummagene, which extracts columns of genes from supplementary tables. Genes are given as human symbols even where the study used another organism, and not in the table's order.

Column: 41392_2022_1241_MOESM1_ESM.docx-0-Gene
Caption: forebrain and midbrain organoids from human embryonic stem cells following previously described protocols (Fig. **1a**)  Supplementary materials
Genes (12): ACE2 IL6 TMPRSS2 CDK5 SEMA3A STAT2 PAIP2 DLG1 KIDINS220 CAPN2 GRIP1 STAT1

Column: 41392_2022_1241_MOESM1_ESM.docx-1-Gene
Caption: forebrain and midbrain organoids from human embryonic stem cells following previously described protocols (Fig. **1a**)  Supplementary materials
Genes (10): BBC3 SOX2 FOXA2 OTX2 ASCL1 DDIT3 GAPDH FOXG1 LMX1B PAX3
